Paper: PMC3008745
Gene lists read by software from the paper's tables and supplementary files (Rummagene). Names were converted to human gene symbols, whatever the organism studied; row order is not kept.

Column: pone.0015661.s007.xls-Table_S2-geneName; pone.0015661.s007.xls-Table_S2-ensemblGeneID
Caption: were predicted to alter gene function based on MutationTaster and Polyphen calculations (Figure 2B, **Table S2**)  List of 45 somatic candidate genes with functionally relevant mutations for the MSS colorectal cancer case. Column headings are as follows: (A) Location, (B) Mutation, (C) coverage in tumor, (D) number of reads with SNV in tumor, (E) coverage in normal, (F) number of reads with SNV in normal, (G) amino acid position, (H) amino acid, (I) mutated amino acid, (J) gene name, (K-M) Ensembl transcript ID, Ensembl gene ID, Ensembl protein ID, (N) nucleotide conservation (PhyloP), (O) protein domain, (P) Polyphen, (Q) MutationTaster, (R) mean expression in colon, (S) described in Wood et al.2007, (T) listed in COSMIC database, (U) listed as CancerGeneCensus (dom = dominant (oncogene), rec = recessive (tumor suppressor)), (V-Y) listed in GO database as repair gene, kinase, receptor, transmembrane receptor, (Z-AJ): annotated within dbSNP130 (rs numbers indicate mutations with frequencies above 1%), 1000 genomes, Venter genome, Watson genome, Yoruban genome, Corean genome, Han genome, genome 12891, genome 12878, genome 12892, genome 19240.(XLS)  Click here for additional data file
Genes (45): MEF2D, RBBP6, AKR7A3, UGGT2, HCRTR2, CNOT12, CTR9, EHD3, PLD1, WDTC1, ACOT13, CREB3L2, SUPV3L1, PRICKLE1, MTERF2, ATP9A, HOXA1, TNFRSF21, PNPT1, USP13, FREM2, ADNP2, MICAL2, ITGA9, KRAS, DNAH5, CD22, KCNJ12, ARHGAP21, SRRT, ABRA, NUP62, BMPR1A, ASCC3, KMT2A, PLA2G2D, GPR45, RCOR2, DAO, DAGLA, SETDB2, SNX18, TP53, STAT1, IL12RB2

Column: pone.0015661.s011.xls-Table_S6-geneName
Caption: an altered transcriptome structure. In addition, three somatic variants were identified in miRNA regions (**Table S6**)  SNVs in miRNA regions. Column headings are as follows: (A) Patient ID, (B,C) chromosomal localization, (D) mirBase13 including the ID of the mutated miRNA, (E) Percentage of reads with the mutation in the tumor tissue, (F) Percentage of reads with the mutation in normal tissue, (G) annotation of the SNV, (H) related gene name, (I) mutated nucleotide, (J) annotation in dbSNP 130, (K) annotation in the 1000genomes project(XLS)  Click here for additional data file
Genes (5): MGA, ASH1L, LARP7, NSRP1, UCKL1

Column: pone.0015661.s010.xls-Table_S5-ensg
Caption: addition to the SNP array, we used Sanger sequencing to confirm 23 selected mutations (**Table S5**)  List of candidate locations used for capillary sequencing. Column headings are as follows: (A) Chromosomal localization, (B) validation with Sanger capillary sequencing, (C) reference codon, (D) position of the mutation in the reference codon, (E) mutated codon, (F) amino acid position, (G) total amount of amino acids, (H) reference amino acid, (I) mutated amino acid, (J) protein domain, (K-M) Ensembl transcript ID, Ensembl gene ID, Ensembl protein ID, (N) gene name, (O) listed in COSMIC database, (P) described in Wood et al.2007, (Q-AA): annotated within 1000 genomes, dbSNP130, Venter genome, Watson genome, Yoruban genome, Corean genome, Han genome, genome 12891, genome 12878, genome 12892, genome 19240, (AB) number of reference reads in tumor, (AC) number of mutated reads in tumor, (AD) number of reference reads in normal, (AE) number of mutated reads in normal, (AF) MutationTaster, (AG) Polyphen(XLS)  Click here for additional data file
Genes (21): TCF7L2, GDAP1L1, NRP2, DCC, PIK3R3, MLH3, PARP12, NSD2, BRAF, RET, TDP1, PDGFRA, JAG1, RECQL, TP53, MTOR, BMPR1A, CTNNB1, EVC, FZD6, MYCL

Column: pone.0015661.s010.xls-Table_S5-name
Genes (22): MLH3, TCF7L2, VEGFA, MYCL, TDP1, RET, BMPR1A, EVC, FZD6, PIK3R3, GDAP1L1, NSD2, TP53, MTOR, JAG1, PARP12, NRP2, CTNNB1, BRAF, RECQL, DCC, PDGFRA

Column: pone.0015661.s006.xls-Table_S1-geneName
Caption: frameshift mutations and found that 359 genes had at least one potentially destructive mutation (**Table S1**)  List of 359 somatic candidate genes with functionally relevant mutations for the MSI colorectal cancer case. Column headings are as follows: (A) Location, (B) Mutation, (C) coverage in tumor, (D) number of reads with SNV in tumor, (E) coverage in normal, (F) number of reads with SNV in normal, (G) amino acid position, (H) amino acid, (I) mutated amino acid, (J) gene name, (K-M) Ensembl transcript ID, Ensembl gene ID, Ensembl protein ID, (N) nucleotide conservation (PhyloP), (O) protein domain, (P) Polyphen, (Q) MutationTaster, (R) mean expression in colon, (S) described in Wood et al.2007, (T) listed in COSMIC database, (U) listed as CancerGeneCensus (dom = dominant (oncogene), rec = recessive (tumor suppressor)), (V-Y) listed in GO database as repair gene, kinase, receptor, transmembrane receptor, (Z-AJ): annotated within dbSNP130 (rs numbers indicate mutations with frequencies above 1%), 1000 genomes, Venter genome, Watson genome, Yoruban genome, Corean genome, Han genome, genome 12891, genome 12878, genome 12892, genome 19240.(XLS)  Click here for additional data file
Genes (347): ELAC2, NUP160, VCAN, TRIM17, AHNAK, AIG1, KIF4A, CSE1L, COPB1, ACVR2A, TNNC2, EHD3, CDKN3, SLC10A1, NRDE2, WDFY3, ACTR10, OR1A1, AEBP1, SEC23B, TBC1D23, CHRNA1, IPO8, USP25, CDC42BPA, KIF14, SVIL, TAAR1, CACNG4, RB1CC1, PTPN14, OSBPL10, SIL1, SPAG9, PCNT, ADAMTS12, SPTBN1, CDHR2, RRP1B, SLC25A38, ADCY4, CTSG, NHS, NRP2, CXCR6, JAG1, BICC1, HERC4, MGAT4A, TDP1, PTER, PAX6, DNALI1, SUGP1, INO80, AGXT, JADE1, KCNK10, CFAP100, ANXA13, GALNT7, EXD2, TSHZ2, ITPRID2, STXBP2, ITPR3, IGF2R, LRP2, DOK6, COX18, GABRB1, MTMR2, MBD5, PTGR3, PRSS35, PCDH18, FNDC3B, VPS35L, TRAK2, ITGAV, RDH12, PTPRF, DYRK1A, TRIM36, ZNF597, CNPY3, TTI2, NCOA6, RORA, FSHR, HRH1, GJD2, SULF1, RECQL, ARHGEF18, RBM7, SULT4A1, CSMD2, FCGR2A, CPSF2, DHX37, CWF19L2, NUMA1, PNLIPRP1, MANBA, GLE1, DHRS9, TFAP2B, L1CAM, CNGB3, PDP1, POPDC3, RRP12, SLC2A10, KDR, LAPTM4B, TLK2, TULP4, NRXN2, GLDN, FRS3, NOCT, UBE4A, RBM45, TCAIM, WDR6, ACOT12, SLC24A2, SSTR1, SCAF11, KCTD2, IL1A, MFSD8, ALDH3A1, MAN2A1, PIGS, SCN3A, FLRT3, LARS2, SPECC1L, ENPP3, FBXL20, NUP93, DDX23, NAV2, ZNF691, HTRA4, SLC61A1, HYAL2, COPE, SNAPC3, MYCL, SEZ6L2, IRF2, OCA2, GABRA6, RBL2, UNC13B, FOXJ3, MED13L, MTR, ERG, ALDH7A1, UGGT1, PRKCD, ALG5, BUD13, POU2AF1, DDB1, ENDOG, GRM6, UBL3, RNASEH2A, PDIA4, WDTC1, EXOSC2, GAN, PRPF8, ITGA7, SUCNR1, DMD, ADAMTS13, ZFAND3, GRM3, MADD, KATNBL1, MCM7, MAPRE3, PTPN21, SYT6, ETV4, BCAR1, HDAC4, PLXNA2, GMEB2, IDE, LAMA4, LARP1, TSSK6, ATG2A, ALDH1A2, STAG3, C19orf47, CREB3L3, CUL5, NUP214, ITIH2, MARCHF4, BRINP2, CD2, UBE3B, GPR84, VWA5A, RCOR3, ZMYM4, COPA, PCDHB3, PRCC, WDR7, ACSS1, GPR174, GRIN2A, SMURF1, USP21, WASF3, ALAS1, GGNBP2, SIX6, DDX56, LENG8, PGR, BMPR1A, MAP2, FAM171A1, RAB6A, TMPRSS6, NR1I3, CPNE8, TRA2A, TXNL1, CARS2, DMGDH, MLH3, MAP3K12, DYSF, PLXDC1, PLA2G7, LAMB4, APPBP2, MYO1E, TAAR2, MINAR1, MTOR, RLF, TMEM234, RFWD3, SPG11, BRAF, UROC1, ARFGEF1, WDR33, SLC17A5, MTMR4, SLC39A5, TECTA, NIN, FAM3B, FGFR2, NCAPD3, ESF1, NFKBIZ, PRICKLE3, FRMD4A, SF1, HINFP, ALX3, CEP55, DMXL2, CSMD3, RORB, ARNT2, CPLANE1, HAS1, ZNF569, FBXW8, PLOD3, CNR2, CA10, ANGPTL6, STPG1, SNX1, ATF3, PARP8, GLI2, HPS1, FLVCR2, UGCG, SORBS1, LONP2, MCMBP, ROCK1, PCOLCE, MEP1A, HMGXB4, GRIA2, GALNT14, CNNM4, ERC1, STK40, GATAD2B, VPS26C, TIPARP, PPP4R3B, ABCB7, WDR55, ZNF318, GABRE, PFKP, TCF7L2, SLC38A12, DRG2, IPO9, HYOU1, COIL, SPHKAP, LRRTM3, TIAL1, CTR9, DNAJA3, MTTP, IL20RA, GLI3, RAB2B, LMNB1, RBM5, RGS16, MAP3K7, PCNX1, POU4F3, ROS1, CDK19, RELN, ASPH, TACC2, LRP1, CTNNB1, KIF12

Column: pone.0015661.s006.xls-Table_S1-ensemblGeneID
Genes (347): SCAF11, HMGXB4, SPAG9, ROCK1, PGR, GRIA2, AEBP1, FAM171A1, TNNC2, MEP1A, HRH1, C19orf47, ELAC2, SF1, FNDC3B, GLI2, SLC17A5, RECQL, COIL, VCAN, FCGR2A, DHRS9, OR1A1, EHD3, USP21, SUGP1, KIF14, UBE3B, PCNT, LRP1, KATNBL1, BCAR1, WDR6, RRP12, DMGDH, ITPR3, BRAF, SUCNR1, STPG1, RBL2, CNNM4, PRICKLE3, KCNK10, MAPRE3, OCA2, RLF, WDFY3, FLVCR2, MADD, VWA5A, PIGS, ARNT2, CTR9, BICC1, STK40, SLC2A10, SLC25A38, PTER, TFAP2B, TLK2, STXBP2, TBC1D23, GLE1, TIPARP, MYO1E, PLA2G7, GABRB1, PLOD3, ZMYM4, GRM6, PCOLCE, CREB3L3, TTI2, SMURF1, ZNF569, ABCB7, SIL1, ZFAND3, PTGR3, TSHZ2, ADCY4, GABRA6, BRINP1, BMPR1A, DYRK1A, CUL5, RORA, CDHR2, PRPF8, SNAPC3, NRP2, ETV4, L1CAM, CTSG, MBD5, RB1CC1, ERC1, CDKN3, PCDH18, ALX3, TRA2A, RCOR3, IL20RA, CD2, NIN, CTNNB1, SSTR1, PARP8, NRDE2, CWF19L2, NRXN2, TAAR1, ACVR2A, WASF3, JADE1, SPHKAP, SEZ6L2, RNASEH2A, ANGPTL6, COX18, ARHGEF18, GRM3, WDR7, RBM5, CACNG4, FGFR2, CXCR6, IL1A, TMPRSS6, MAN2A1, SLC24A2, ARFGEF1, MARCHF4, NUP214, MAP3K7, NOCT, GLDN, ATF3, CEP55, SULF1, CA10, ROS1, UROC1, CNGB3, DNALI1, TCF7L2, CCN3, FLRT3, DDB1, AHNAK, SCN3A, SVIL, TSSK6, PTPN21, GALNT7, ITGAV, PDIA4, SORBS1, DOK6, PRCC, COPE, MFSD8, LRRTM3, CPLANE1, RFWD3, HINFP, OSBPL10, SLC61A1, MTMR4, ITPRID2, KDR, SPECC1L, NUP160, SNX1, MTR, ITGA7, IDE, LAMA4, COPB1, CPSF2, CDK19, ADAMTS13, AIG1, LAPTM4B, DHX37, GPR174, SLC39A5, RDH12, MINAR1, FRMD4A, UBE4A, NUMA1, VPS35L, CHRNA1, LENG8, SPTBN1, PTPRF, STAG3, COPA, PFKP, RGS16, UNC13B, PAX6, CPNE8, NCAPD3, ACTR10, MLH3, PTPN14, MTMR2, AGXT, FOXJ3, DRG2, ENPP3, GALNT14, KIF12, DMXL2, FAM3B, LRP2, TRIM36, EXOSC2, MAP3K12, GRIN2A, ZNF318, INO80, TAAR2, SYT6, PCNX1, TIAL1, WDR33, CARS2, ADAMTS12, IGF2R, GPR84, IRF2, PLXDC1, MCM7, MTOR, CSE1L, UBL3, GLI3, HYAL2, ERG, TDP1, DYSF, ZNF597, HYOU1, ALAS1, RAB2B, ITIH2, TCAIM, KCTD2, TJAP1, FSHR, IPO8, NUP93, TACC2, ENDOG, UGGT1, KIF4A, NAV2, PLXNA2, TMEM234, HPS1, CFAP100, LAMB4, DDX23, SULT4A1, DNAJA3, PRKCD, BRINP2, ASPH, NHS, CNR2, ALDH7A1, ACOT12, ESF1, POPDC3, HDAC4, LARS2, PNLIPRP1, MGAT4A, UGCG, MTTP, WDR55, SLC38A12, ACSS1, TRIM17, TULP4, ZNF691, FBXW8, BUD13, SIX6, VPS26C, LMNB1, RBM45, RRP1B, MAP2, NFKBIZ, GATAD2B, LONP2, GABRE, RORB, APPBP2, SEC23B, SPG11, TECTA, MANBA, ALG5, DDX56, RBM7, USP25, CSMD3, MCMBP, MYCL, POU4F3, HERC4, PRSS35, CDC42BPA, HAS1, JAG1, ATG2A, RELN, ALDH1A2, HTRA4, NCOA6, PDP1, ALDH3A1, EXD2, TRAK2, TXNL1, ANXA13, CNPY3, IPO9, CSMD2, FRS3, DMD, FBXL20, GMEB2, LARP1, WDTC1, SLC10A1, NR1I3, POU2AF1, MED13L, RAB6A, GJD2, PCDHB3
